Source: Rummagene, which extracts columns of genes from supplementary tables. Genes are given as human symbols even where the study used another organism, and not in the table's order.

Genes (58): ARID1A, ASXL1, ATM, ATRX, BAZ2A, BCOR, BIRC3, BRAF, BRCC3, CARD11, CCND2, CHD2, CHEK2, CNOT3, CREBBP, DDX3X, DYRK1A, EGR2, ELF4, EWSR1, FAM50A, FBXW7, FUBP1, GNB1, H1-4, H1-5, IKZF3, IRF4, ITPKB, KLHL6, KRAS, MAP2K1, MED12, MGA, MYD88, NFKB2, NFKBIE, NOTCH1, NRAS, NXF1, PAX5, PIM1, POT1, PTPN11, RIPK1, RPS15, SAMHD1, SETD1A, SETD2, SF3B1, SYNE1, TP53, TRAF2, TRAF3, XPO1, XPO4, ZMYM3, ZNF292
Column: BLOODA_ADV-2023-012242-mmc2.xlsx-Suppl_Table_1-Supplementary_Table_1_Gene_mutation_frequencies_in_HCMBL_and_CLL_cohorts

Genes (13): BRAF, EGR2, FBXW7, IKZF3, KRAS, MED12, MYD88, NOTCH1, NRAS, RPS15, SF3B1, TP53, XPO1
Column: BLOODA_ADV-2023-012242-mmc2.xlsx-Suppl_Table_2-Supplementary_Table_2_List_of_missense_mutational_hotspots

Genes (21): ARID1A, ATM, BIRC3, BRAF, CHD2, CHEK2, CREBBP, DDX3X, EGR2, FBXW7, IKZF3, ITPKB, KRAS, MED12, MGA, MYD88, NFKBIE, NOTCH1, SF3B1, XPO1, ZMYM3
Column: BLOODA_ADV-2023-012242-mmc2.xlsx-Suppl_Table_4-Supplementary_Table_4_TTFT_among_individuals_with_HCMBL_for_genes_with_5_individuals_with_mutations; BLOODA_ADV-2023-012242-mmc2.xlsx-Suppl_Table_4-TTFT_among_individuals_with_Unmutated_IGHV_HCMBL_for_genes_with_5_individuals_with_mutations; BLOODA_ADV-2023-012242-mmc2.xlsx-Suppl_Table_4-TTFT_among_individuals_with_Mutated_IGHV_HCMBL_for_genes_with_5_individuals_with_mutations

Paper: PMC11059316
